Paper: PMC2799380
Source: Rummagene, which extracts columns of genes from supplementary tables. Genes are given as human symbols even where the study used another organism, and not in the table's order.

Column: 1472-6793-9-23.nxml--Gene
Caption: using animal models (data not shown). When the four lists were compared, there were **6**  Genes altered in human pathological cardiac hypertrophy that are recapitulated in animal modelsAdhesion and migrationITGBL1LTBP2OMDSERPINE2THBS4Cardiovascular functionsAOC3APPATP1A1CCL2CTGFEGFRFN1M GCLMGSK3BSERPINE1SLC7A1TGM2TIMP1TIMP2Cell growth/proliferation and survivalACOX1AMD1CTSCDDX3XKLF9OSMRPAPSS2PXDNSULF1TFRCExtracellular matrix morphologyASPNCOL14A1COL3A1FBLN2LUMMATN2Immune response/modulation, inflammation, and stress responseDNAJA4FKBP4IFIT2IFIT3MGST1Skeletal and muscular functionsCEBPDCOL1A1COL1A2FRZBHSPB6IGFBP5KBTBD10Tissue morphologyBCL6CFHEGR1FLNCPRNPTXNRD1Other or UnknownART3CCDC80FNDC1HMGB2ITIH5KCND3LDB3LYPLA1SLC40A1SYNPO2LTAF9B
Genes (63): LYPLA1 DDX3X ITGBL1 IFIT2 SERPINE2 CFH TIMP2 DNAJA4 ATP1A1 ART3 CEBPD COL1A2 MATN2 COL3A1 KLHL41 CCDC80 AOC3 TFRC CCL2 SYNPO2L ACOX1 TGM2 KCND3 FRZB SLC40A1 EGFR FBLN2 KLF9 FN1 FLNC FNDC1 COL1A1 LUM EGR1 ASPN PAPSS2 APP FKBP4 PXDN IFIT3 TXNRD1 GSK3B COL14A1 THBS4 SERPINE1 OSMR SULF1 TIMP1 HMGB2 OMD ITIH5 BCL6 MGST1 CTSC HSPB6 AMD1 LDB3 CCN2 LTBP2 TAF9B SLC7A1 PRNP IGFBP5
